Paper: PMC9878535
Gene lists read by software from the paper's tables and supplementary files (Rummagene). Names were converted to human gene symbols, whatever the organism studied; row order is not kept.

Column: JIAPS-27-741.nxml--Gene
Caption: for the development of CAKUT in the patient group compared to the control group [**Table 3**]  Study gene genotypes and analysis with congenital anomalies of the kidney and urinary tract cases versus controlsBMP4GAAAPAX2GTTTAGTR2ATACEIDDD
Genes (6): ACE AGTR2 BMP4 ID1 PAX2 TEAD1
